Paper: PMC8796709
Gene lists read by software from the paper's tables and supplementary files (Rummagene). Names were converted to human gene symbols, whatever the organism studied; row order is not kept.

Column: peerj-10-12843-s003.xlsx-GSE3167-Unnamed_0
Caption: The complete lists of differentially expressed genes in each dataset.The complete lists of differentially expressed genes in each dataset  Click here for additional data file
Genes (303): LUM, TSPAN1, MAOB, PTGDS, EHF, TCF21, ZNF236, WFDC1, PLAT, CPA3, KRT14, HSPB8, ABCD3, DNM1L, HLA-DPB1, SYT2, PGLYRP4, MRPL58, RGS5, KLF5, UBE2S, MYL9, NDUFB7, ZNF12, FABP5, SLC20A1, MAP1B, ACTL6A, PRCC, DNAJC9, SERPING1, F11R, BUB1B, PAICS, CD2AP, CCNB1, NIBAN1, FOSB, C7, PALLD, CNN1, SLC2A10, MEFV, SH3GL3, SRPX, PTK6, NUDT11, ATP8B1, FHL1, RAB25, UCHL3, FANCL, PFDN2, FLNA, ZNF91, PRB1, TPM2, LY6D, F13A1, SELP, ZNF217, PPIB, NQO1, PTGS1, OPHN1, ADAMTS9, PRUNE2, GEM, PPP2R5E, CRYAB, NT5C2, TIMM13, SCML2, EPOR, CDH1, MREG, FSCN3, FAXDC2, PLPPR4, CLIC3, SOX4, OXR1, ETFA, P2RX1, MSMO1, RACGAP1, TXN, MAD1L1, ISG15, PRDX4, PCP4, DDX39A, FXYD6, ANO1, ITGA5, CCND1, E2F8, KPNA2, FCGBP, PAMR1, CYP4F8, PTGIS, UBE2D4, MT2A, STAC, SPON1, XPOT, ZNF552, MAP3K19, AMIGO2, CPEB1, FOXF1, CNIH4, KRT7, ZNF528, NUSAP1, SMC4, AHCY, MXRA7, ERGIC3, SKP2, MYLK, SLC4A4, TPD52, PDIA3, CCT2, BDKRB2, RBM47, CXCL12, CCT6A, CCL20, MAD2L1, PNO1, PKIG, ASCC2, GSTM5, INHBC, TNS1, CFD, SYNM, ALDH2, KRT16, TARS1, EEF1A2, SPINT1, C1QBP, LSR, ZNF835, NET1, CSGALNACT1, DES, TACC3, TAGLN, MEST, AQP1, NDC80, TSPYL2, HLTF, TOP2A, SLC25A16, KIF5A, CITED2, KCNMB4, HRAS, MAP4K3, KRT19, FKBP3, COL6A2, TPM1, ITIH5, TUBG1, RPS11, MCM7, OLFML3, LMOD1, CACNG4, C3, FGF9, DONSON, CAV1, NDNF, ACTA2, RCAN2, NT5DC2, RRM2, SPARCL1, GRK2, HACD2, CDC5L, CST6, SLC6A8, NME1, SPP1, PSMD3, CD24, TRPA1, FSCN1, SERPINF1, SCD5, SMTN, DENR, CFAP70, CKS2, HMGB2, TOP2B, UBA3, LSM7, JAM3, EPCAM, CYP2B6, PDLIM3, POGK, JPT1, PMP22, DOK5, KRT15, RNF122, CSRP1, MOXD1, HSPB6, GRM6, PPP1R12B, ADAM10, ZMAT4, ILF2, PRELID3B, MDK, TBL1XR1, ADAMTS1, C1S, TOX3, MFAP4, CASQ2, STC1, ZCCHC24, NR4A3, FABP4, TGFB1I1, KANK2, PTPRF, ZNF747, RNF128, NDC1, CLDN5, SLBP, MCUR1, NELFCD, HAT1, SH3GLB2, SLC4A1, E2F4, PGD, SPAG4, ACKR1, DNAH3, CEP55, NRIP1, PRC1, DCN, RTCA, PCNA, CRYM, RCN2, SLC38A1, CDC20, FABP6, APEH, SNX15, MSH2, RECK, RGS2, MYH11, LMO3, PRKAR2B, GAS6, SLC30A3, ERBB3, ADH1B, CENPU, CCR5, KCNMB1, KRT8, CAMK2N1, CRISPLD2, ACTC1, RAMP1, FAM107A, A2M, COPG1, ZNF165, ABCA8, SOBP, TCTN2, RAN, SOD3, ZFHX3, ACTG2, VAMP8, LYPLA1, ITGB4, PERP, TOB1, WAS

Column: peerj-10-12843-s003.xlsx-GSE13507-logFC
Caption: The complete lists of differentially expressed genes in each dataset.The complete lists of differentially expressed genes in each dataset  Click here for additional data file
Genes (428): NUSAP1, GLIPR2, HDC, EMP3, RGS1, IRF8, RBP1, FLNC, PLEK, POLQ, HLA-DRB4, GSN, ACTG2, EGR2, BOC, JAM3, GNG11, ADAMTS1, GNG10, PTGDS, NDNF, DOCK2, CAVIN1, MMP7, TMEM74B, ACTC1, AGR3, ZNF521, ITGA5, MAPRE2, KIF2C, TYROBP, FABP4, GINS2, PROM1, FZD7, TMEM119, CKB, SPARCL1, P2RX1, TGFBR2, STON1, CLCA4, ESM1, HROB, PRUNE2, CFD, PRDM8, COL16A1, FBLN2, DES, CLIC6, DEFB1, IGSF9, CTSG, GATA5, FERMT2, REEP1, TGFBI, PDK4, FXYD6, UBE2C, PRC1, PFKFB4, PTGS2, TUBB6, CAP2, CTSK, HLA-DMB, GPAT3, RGS11, KRT13, FLNA, SGCA, FGL2, STXBP6, ACOX2, SLC6A8, PLS3, HOXA13, BNC2, PALLD, AXL, EOMES, ANTXR2, IGFBP2, CAVIN3, PLA2G4A, SH3GL2, BMP5, PLAAT4, SFRP2, PCOLCE2, GSTM5, DPYSL2, C1S, NFIX, DOCK11, PGM5, AXIN2, MYH11, CDC14B, PLPPR4, PRKCB, CDC20, CYP1B1, RERG, IGFBP5, AEBP1, ANGPTL2, DTL, THBS2, DUSP1, GLT8D2, PTGR1, CCL19, MYLK, PLSCR4, SORBS2, CNRIP1, CLEC3B, ASF1B, GHR, PAM, C7, RGS2, FAM107A, PPP1R14A, NBEA, COL15A1, HLA-DRB1, GPX3, CALML3, PAMR1, TROAP, KLF2, MAOB, TGFB1I1, ZEB2, ATF3, VIM, PRICKLE2, HSD17B6, SERPINF1, HSPB6, GPNMB, CA9, PDGFC, FOXF1, SYNPO2, MFAP5, TCEAL2, MMP1, LMOD1, CD2, ARHGAP9, ISL1, SLIT2, COL6A1, STAB1, MS4A6A, AQP1, CENPF, ENPP2, MFAP4, PAPPA, PMP22, CRISPLD2, B2M, SERPINA3, RBPMS2, SPARC, SMOC2, PAQR4, SMTN, TCN1, COL6A2, CKAP2L, FNBP1, UHRF1, PRDX3, CNN1, BIN1, SPON1, TNNT3, CXCL12, SYNE4, GAS1, HOOK1, WIPF1, TNC, GATM, TPX2, IGFBP6, CYBRD1, COX7A1, CSF1R, IQGAP3, PDGFD, SYNM, LGALS1, PDE7B, ITM2A, MXRA5, ROR2, OLFML1, RASD1, CDCA5, AURKB, SPEG, CYP27A1, MAP3K20, TSHZ3, HOXA9, ADTRP, WLS, CD48, DPYSL3, SORBS1, CEP55, EDNRA, TGFB3, MRGPRF, HLA-DPA1, CDCA3, GPR183, PRICKLE1, DIXDC1, ADGRA2, PDGFRA, FASN, TCIM, ALDH1A3, COL5A1, ALDH2, SCUBE2, PAFAH1B3, COLEC12, ACTA2, TPM2, LGALS4, CPE, SRPX, PI16, GNG7, SFRP1, RGS5, ANXA1, DDR2, SCARA5, TPM1, CDH11, PLA2G4C, CSRP1, VIPR2, TAGLN, A2M, AURKA, SRGN, PCP4, LTBP4, MYOM1, DKK3, PELI2, EMILIN1, TMOD1, RAD54L, DPT, CCL2, LUM, ECRG4, PDE4D, NEXN, EPB41L3, ACACB, PTGIS, KIF20A, RASL12, RNASE4, FHL1, CASQ2, GJA1, SCN11A, FGF9, GFPT2, MSRB3, CAVIN2, WFDC1, JAZF1, PID1, DKK1, DACT3, LITAF, CCL5, TACC3, CCN2, SH3BGRL, E2F2, ZBTB16, CCNB2, LIMS2, PDLIM3, PTGS1, APCDD1, CPXM2, ASPM, C1QA, CX3CL1, ACAP1, IL7R, HSPB8, CAV1, WDR72, PIGR, BTF3, OSBPL10, EVA1C, FOSB, NCAPG, APOD, ZCCHC24, TNNT1, CALD1, CD6, NFIA, SERPINE2, TRIM22, CRYAB, SBK1, CPVL, CELSR3, NDN, JAML, HILPDA, ISG15, TIPE3, RIPPLY3, FAM162B, CLIP3, RNF150, ADAMTS8, CAV2, DACT1, SHISAL1, AP1S2, COL1A2, PARM1, WNT5A, MAP1B, MTFP1, HLA-DRB3, ALDH1A1, HLA-DRA, DCN, CACNA1H, HLA-DQA1, TRIP13, MATN2, ZFP36, PEG3, PLAT, TCF21, KLF9, CDT1, SPAG5, MGP, PODN, TK1, ALOX5AP, LAMC3, PRRT2, PRAC1, FCER1A, CCN1, CGNL1, COL3A1, TCF4, TIMP2, HACD1, PODXL2, FOS, TSC22D1, ACKR1, MAMDC2, MYL9, ATP1A2, OLFML3, ITGB2, SAPCD2, SELENOM, RARRES2, GAS6, JCHAIN, IGF2, LHFPL6, SELENOP, PRSS8, MOXD1, EEF1A2, ABI3BP, SBSPON, TTK, SLC9A9, RGL1, FILIP1L, TBC1D10C, ADH1A, UPK3A, CCND2, COL6A3, EPDR1, ABCA8, NR2F1, STOM, KCNMB1, KANK2, EGR1, C1QB, PLAC9, TSPAN8, GYPC, NIBAN1, TSPYL1, SGCE, ETV4, ITGA8, OLFM1, TOP2A

Column: peerj-10-12843-s003.xlsx-GSE37815-logFC
Caption: The complete lists of differentially expressed genes in each dataset.The complete lists of differentially expressed genes in each dataset  Click here for additional data file
Genes (712): GPR171, FNBP1, TGFB1I1, ST6GALNAC6, HLA-DQA1, COX7A1, KRT19, LAMB2, PBK, HLA-DRB3, ANKRD35, MELK, PNMA1, POU2F2, REEP2, SYT11, AOC3, F3, GAS1, MFAP5, CPNE8, PRSS22, F13A1, FGF11, PODXL2, TNFRSF1B, SLCO2B1, PRAC1, CENPE, PCLAF, HOXA9, CBLC, FBLN5, CAMSAP3, SYNM, ZCCHC24, FOXF1, GABARAPL1, EDNRA, GNA15, PRSS16, TPM1, SELP, RBP1, RASL12, RORB, NBEA, SERPINE2, TMTC1, AFAP1L2, LILRB3, ISL1, SORCS2, STAP2, CCNB1, SELENOP, NT5DC2, EPS8L1, GIMAP8, RIMBP2, CPXM1, MAOB, DOCK2, KIF20A, CAV1, KIF4A, RAB25, KRT7, WLS, MOXD1, GHR, LPXN, IL7R, GYPC, INMT, GLIPR2, TK1, SOX4, TRIM24, FILIP1L, TMEM54, CXADR, CD48, HSPB2, STAB1, HIC2, COL14A1, C1orf54, FABP6, PID1, FHL1, GZMA, GIMAP4, HLA-B, RAP1GAP, NIBAN1, PLCL2, CDT1, EVA1C, ATP8B2, PRUNE2, JAM2, CYTH4, RARRES2, FAM20C, CHGB, GIMAP1, LSR, CYTIP, GJB2, TMEM79, HAS3, JAM3, TGFBR2, KIF2C, ADAMTS1, TCN1, GSN, LIFR, KIF11, SLC4A11, CLIC4, GDPD2, TMOD1, SORBS1, NEXN, AEBP1, MRGPRF, CA2, CNTNAP1, TGFB3, NHSL3, VEGFA, BIN1, EFEMP1, STEAP3, GIMAP5, TCEAL7, RAB3IL1, PTH1R, SORCS1, CD8A, TMEM176A, NR2F1, SLC7A4, NDNF, CLEC2B, RGL1, KIF15, HLA-DMB, CPA6, TGFBI, OLFM4, PARVG, MACROH2A2, MAP1A, MAPRE2, WAS, SBSPON, PLEKHA4, TSC22D1, PLEKHO1, SBK1, RNF128, PLPP3, PLPPR4, ZNF385D, GRHL2, SPIRE1, TPX2, ARHGAP4, DPT, COL6A2, SH2B3, SACK1H, SRPX, DDR2, DEGS1, PMP22, ZBTB20, A2M, RAD51AP1, KLRK1, CD2, FGF9, MIF, AGRN, SPAG5, MFGE8, KNTC1, RNASEH2A, ROR2, FAT3, MT2A, EPHA1, PRSS8, MYOM1, PPARGC1A, KRT17, CDCA3, STXBP2, SLA, PDPN, NCAPG, FLRT2, NUPR1, FUT3, TMEM74B, FYB1, PLA2G4C, CD1D, PLAAT4, PDLIM3, CDCA5, SKP2, DPYSL2, EPHA2, VAMP5, SLC2A1, IGSF9B, CPVL, ZNF165, ECRG4, RGS11, CLIP3, SPARCL1, CCDC24, CHST15, BOC, STAT4, MYH14, HCST, BHMT2, GPR183, SCARA5, CA9, PAM, PPARG, WARS1, JUP, SFRP2, PELI2, TSHZ3, ERO1A, SYNC, MT1M, MCM7, BUB1B, ASPM, SMOC2, MAPK13, SLC9A9, CD163, ZBTB16, TMEM51, ITK, PLXNB1, FAM110A, SPAG4, ALDH1A3, SFN, SPARC, BIN2, ANTXR2, LPAR2, ERRFI1, COL18A1, CKAP2L, COL5A1, TCEAL2, ANG, SELENOM, ABCA8, STON1, CDC45, CSF1R, HES1, HLA-DPB1, CYBRD1, CCL19, CCL2, HSPA12B, DIXDC1, GASK1B, MPP1, GAS6, RBBP8NL, COLEC12, VCAM1, CDS1, STARD13, TRIP13, ABI3BP, CTSG, PLK4, ANLN, CHRDL2, MYLK, SLC46A2, APOD, PCP4, ENPP2, TINAGL1, ZEB2, CYP2U1, CYGB, TMEM154, ETV4, NIPSNAP1, PIMREG, GAS7, TP53I3, RIPPLY3, NECTIN4, FPR1, FXYD1, SLC52A2, OSBP2, PDGFRB, BICDL1, EMILIN1, MCOLN2, LCP2, MYADM, PLSCR4, IL1A, NUSAP1, TEK, EPB41L2, TOX3, TUBB6, TIPE3, TMEM158, RASSF7, CDC20, PFKFB4, FANCD2, GPM6B, SLC45A3, GNG7, GATA5, GNG10, ECHDC3, PLAC9, PROS1, ARMCX1, KLF9, SERPINA3, SPOCK2, PLPP7, HMMR, STIL, MYL9, LMCD1, MAP1B, PGM5, MAP3K20, FCHO1, FXYD3, PCOLCE2, MAP4K1, TBX1, DOCK10, WIPF1, ANXA5, HCLS1, CORO1A, GSTM5, CD6, SPEG, ASF1B, AP1S2, COL1A2, CDCA8, SMC4, ASPA, RHOJ, AGR3, LMO3, PRC1, SLC15A1, LDB2, SERPINF1, PAFAH1B3, AXIN2, ESM1, IGFBP3, CYTL1, MTFP1, WWC1, CCND2, EMP3, AUNIP, HLA-F, ITGAL, STX2, PPDPF, RAMP1, ATP8B4, NES, MXRA7, SLC20A1, JCHAIN, ITGB2, MAMDC2, RNASE4, SPRY1, C1QC, DPYSL3, PALLD, GSK3B, PWWP2B, BORA, DTL, CENPA, GFRA2, DDIT4L, ITPRID2, SCRG1, CRYAB, AOX1, TIGD5, PAPPA, SNCA, SLFN11, ANXA1, ZDHHC23, DNASE1L3, MYO1G, SLC29A2, RAD54L, TSPAN4, OLFM1, CRISPLD2, TSC22D3, CCL14, PAK3, DACT3, CPXM2, COL21A1, ITM2A, DLGAP5, KCNMB1, PTGS1, ARHGAP24, C7, EPB41L3, BCL2, SHMT2, SERINC2, COL16A1, TNC, IRF8, FAM110B, AXL, APOL1, PTPRCAP, FBLN2, PCSK5, TBC1D10C, MFAP4, DECR2, CD247, CYP27A1, FGL2, CDH11, S100P, LITAF, POLQ, IGSF9, PKD1, ZNF521, FCER1A, C1QA, HLA-DRA, LIMS2, CEP55, TLR1, DAPK1, FERMT2, AURKA, PRDM8, C1QB, CYP1B1, GPC2, CALM1, MGLL, EOMES, ST14, PCOLCE, SERPING1, HOOK1, NKG7, CDH3, GATA3, AQP1, STOM, SLC6A8, CCN2, SETBP1, BUB1, CD37, DACT1, TCF4, TPM2, CAVIN2, NUDT8, CASQ2, DPYD, HLA-DPA1, EPHX3, FAM13A, ACKR1, COL15A1, CXCL12, LTBP4, DCN, HMGB3, PRRT2, CNRIP1, TAGLN, CD74, GNG11, ISLR, HDC, CPE, CCNA2, PTGDS, MNDA, CHN1, NFIX, FAM107A, PRICKLE1, TMEM25, CENPM, FLNC, ACOX2, SPON1, GATM, BAIAP2L1, PTK6, MSRB3, RGS2, NCAM1, SCARA3, CFAP410, ALDH1A1, CCL5, CLDN5, HLA-DRB4, ARHGAP9, ACTC1, P3H2, GABARAPL2, PDK4, F12, NQO1, LY86, PPP1R12B, EHD2, FAIM2, TMEM100, MYH11, RRAS, SLIT2, CSRP1, ZNF440, PTPRO, HSPB6, OLFML3, TNFRSF21, CENPF, MT1X, HILPDA, TIMP2, SLC19A1, E2F2, CAMK2N1, TROAP, SDC1, SH3GL2, TYROBP, AURKB, PDGFC, GJB6, UGT2B7, SYNPO2, SASH3, KANK2, GIMAP7, CFI, TMED10, TTK, HAVCR2, SLC37A1, MT1A, EVI2B, CNN1, HROB, IFITM2, PLEK, LHFPL6, DES, SGCE, ACTN1, IFITM3, EVPL, STX3, FXYD6, LMOD1, KLRB1, SFRP1, ALOX5AP, ESD, CCNB2, GZMH, POU5F1B, POU5F1, ACTA2, FAM43A, FLNA, MYOT, SAXO5, EMCN, LY96, FCER1G, GJB4, OLFML1, TNFSF12, RGS1, GFPT2, RNASE6, TEDC2, KRT8, ADGRA2, REM1, MS4A6A, GINS2, IL10RA, CALD1, SAPCD2, PLA2G2F, PPP1R14A, GRHL1, DAAM2, VIPR2, SCNN1B, DQX1, FANCI, ZNF536, IGFBP6, HSD17B6, SYNE4, PAMR1, ADCY4, C1orf162, GFUS, NLGN1, RUNX3, JAZF1, AIF1, PDZD4, TOP2A, ZSCAN16, SLC38A1, LAD1, KIAA0513, WDR72, PRICKLE2, MMP11, CNN3, RHBDL3, ARHGAP15, CYBB, PI16, UBE2C, SRPK1, IQGAP3, TMEM125, BNC2, GLT8D2, CRB3, PRSS23, LMNB2, UHRF1, CAVIN1, KLHL5, ACAP1, GZMK, VIM, CLEC3B, MARVELD3, REEP1, C1R, CAVIN3, ALDH2, ADH1B, TIMELESS, C1S, COPZ2, FCRLB, RNF150, PPM1K, SGCA, CD14, TMEFF2, JAML, ATP1A2, CFD, DOCK11, CCDC120, ADAMTS8
